Paper: PMC3519858
Gene lists read by software from the paper's tables and supplementary files (Rummagene). Names were converted to human gene symbols, whatever the organism studied; row order is not kept.

Column: pone.0051508.s005.doc-0-Symbol
Caption: Among these 108 candidates (Table S1) and the 19 TFs selected above (**Table S2**)  19 key transcription factors categorized by their associated modules in RA-perturbed network. (DOC)  Click here for additional data file
Genes (18): ATF1, E2F3, ETS2, ETV4, FOS, FOXP3, JUN, MYB, NFAT5, NFKB1, NFKB2, POU2F1, REL, RELA, RELB, STAT1, STAT3, TP53
